Paper: PMC7658363
Gene lists read by software from the paper's tables and supplementary files (Rummagene). Names were converted to human gene symbols, whatever the organism studied; row order is not kept.

Column: 41467_2020_19430_MOESM5_ESM.xlsx-LUSC_insertions-Gene
Caption: To identify potential miRNAs whose deregulation could produce a change in L**1**  Supplementary Data 1
Genes (139): PLXNA4, SNTG1, CR1, ANO4, TMEM108, DCC, CTNNA2, BIRC6, NRXN3, LRRC17, HDGFL3, ARNT2, SCN3A, PDE11A, CD84, NTNG1, KLF12, ATP6V0E1, HEPACAM2, MYO1B, DMD, RGS5, ANKS1B, TERB1, VSTM2B, OR4D9, PCDH15, ANO3, NRXN1, DIAPH3, FRMD6, SEMA3E, DRC8, SLC4A4, SLC4A10, ZNF804A, PCSK2, GALNTL6, SIK3, AGMO, NAT1, PHLDB2, MTUS2, PARD3B, SPTBN1, HTR7, ST18, PDE3A, DDI2, GABRG2, SOX5, SRD5A2, SGIP1, BCLAF1, CCDC102B, CRB1, CCDC88A, LRRK2, FIGN, MGMT, FGF12, HAPSTR1, EYS, PHF21B, NLGN1, C6, KCNJ1, COL25A1, DAB1, KHDRBS2, ABCA10, SPON1, PDZRN4, CPEB1, GRIN2A, CDA, LRMDA, TAOK3, MAGI2, CELF4, SYNJ2, ST6GAL1, PXDNL, TENM1, KAT14, RGS6, GPC6, RUNX1, COL11A1, RBFOX1, MACROD2, IMPG1, LHFPL3, CSMD3, CALCR, ABCA12, CHN1, RALGAPA2, SORCS3, ARFGEF1, EFHD1, DNM1L, SEMA3C, SOX6, PPFIBP1, FARS2, MAP7D2, LRP1B, SLC8A1, TAFA2, EBF1, CCDC170, CPED1, CRYZL1, ENOX1, TENM3, ATP13A5, NPAS3, TOX, PTPRT, FUT9, NAALADL2, RYR3, GABRR2, DLG2, MBD5, YBEY, SLC5A12, UNC80, ZNF718, FGF14, SCN11A, IL1RAPL1, GRIN2B, RNF125, CDH12, DPP6, MISO1, ZMYM4
